Paper: PMC4647812
Gene lists read by software from the paper's tables and supplementary files (Rummagene). Names were converted to human gene symbols, whatever the organism studied; row order is not kept.

Column: 12929_2015_Article_206.nxml--Gene
Caption: (Roche, USA). The thermal cycling condition comprised an initial step at 95 °C for **1**  Primer sequences used for quantitative real-time PCR (qPCR)PPAR-γSREBP1PPAR-αACC1FASNCD36UCP2CPT IACOATF6IRE1PERKBIPCHOPBeclin-1ATG12ATG3IL-1βTNF-αNF-κBEFL1-alpha
Genes (11): EIF2AK3, ATG12, FASN, ATF6, UCP2, DDIT3, ERN1, KLK15, ATG3, CD36, SREBF1
